Paper: PMC13720179
Source: Rummagene, which extracts columns of genes from supplementary tables. Genes are given as human symbols even where the study used another organism, and not in the table's order.

Column: 41419_2026_9256_MOESM4_ESM.pdf-40-GSE62165; 41419_2026_9256_MOESM4_ESM.pdf-42-GSE62452
Genes (16): CD14, LBP, LY96, MYD88, NOD1, NOD2, TLR1, TLR10, TLR2, TLR3, TLR4, TLR5, TLR6, TLR7, TLR8, TLR9
